Source: Rummagene, which extracts columns of genes from supplementary tables. Genes are given as human symbols even where the study used another organism, and not in the table's order.

Genes (7): COMT, CXCL12, DRD5, DRD2, GNAL, DRD3, OPRK1
Column: jcm-10-04939.nxml--Gene
Caption: which was significantly altered in mRNA microarray experiment and confirmed by qRT-PCR and ELISA (**Table 3**)  List of dopamine-related genes, whole activity may be regulated by miRNAs in endometrial cancer, determined with microarrays and TargetScan (p < 0.05)G1 vs. CCXCL12OPRK1DRD5DRD2DRD3COMT

Genes (6): DRD3, COMT, DRD5, CXCL12, OPRK1, DRD2
Column: jcm-10-04939.nxml--Proteins_pg_mL

Paper: PMC8584850
